Paper: PMC3979108
Gene lists read by software from the paper's tables and supplementary files (Rummagene). Names were converted to human gene symbols, whatever the organism studied; row order is not kept.

Column: bcr3459-S5.xls-Normalised_Values-Hierarchical_Clustering_of_probes_found_to_be_significantly_differentially_expressed_between_the_CD29_CD24-_GFP_versus_CD29_CD24-_GFP-_populations; bcr3459-S5.xls-Normalised_Values-Unnamed_29
Caption: the gene expression differences between GFP+ and GFP- CD24+/CD29lo cells, respectively, and found that 6**5**  Additional file 5Hierarchical clustering of probes found to be significantly differentially expressed between the CD29 + CD24- GFP + versus CD29 + CD24- GFP- populations  Click here for file
Genes (423): SLC7A2, COPS6, TM9SF2, STXBP5L, ITM2B, HMGB3, HSPA8, CASP8, PSMD14, KRT7, SLC15A2, KLF7, CTNND2, RAP1GAP2, AFAP1, DCAF7, MED30, G3BP2, MBD2, PPFIBP2, SLC9D1, CENPF, CCDC68, KIF1B, TAPT1, SPAG9, CP, RPL7A, BIN1, PALLD, DOCK9, MYB, RB1, H1-2, ADAM12, FGG, LTBP1, ACAN, MED24, NIPA1, RAB27B, BPNT2, TGM2, STXBP6, LALBA, LUC7L2, EXOC6, HACD1, MPDZ, DDIT3, MTMR1, PTGER3, TAGLN, CD164, ANK3, THBS1, BPIFC, TRIM6, SLC12A2, WFDC3, PCF11, HNRNPA2B1, PPA2, MUC1, DNAJA3, BRD2, ENSA, UNG, CTNNBL1, PON2, TERF1, GCNT2, PSMA6, DNAJB4, RASGRF1, NFIX, COL6A3, CCN1, PWWP3B, FLVCR2, SOS1, CHKA, ANGPT1, NUP93, PAM, ABHD2, STX16, CDO1, EPHA4, LMNA, STC2, ITIH2, RPS10, PXYLP1, MOCS2, CAPSL, SCNN1B, SPCS3, PHYH, SBSN, RPS19, SOX9, IL1R1, BAX, ZC4H2, PI4K2B, CTSH, KRT19, GNS, SEC31A, TM4SF1, ANGPT4, PTGES, RPL31, ABCF2, ESRRG, NEDD9, ROBO1, SLC39A14, RNF8, PITPNB, ANAPC4, IL33, ZSWIM6, DYNLT2B, JAG1, ATP6V1B1, TSPAN13, POMP, EGLN3, ELF5, FOXA1, SYTL2, DBI, SLCO2A1, LY6S, MTMR7, DAP3, ARG1, KIF15, PLIN2, ITPRIPL2, WNT5B, HDDC2, EFHD1, MCPH1, IQGAP2, ZC3H7B, TLCD4, TNFSF12-TNFSF13, PDLIM3, ITPR2, SETD7, ARRB1, TAF4B, H1-0, PIR, EVI5, ST14, CXCL1, SPRR2B, PGAM1, RWDD3, MUC15, NFE2L2, GNPNAT1, WFDC2, APP, SPRR1A, ORM2, MYO1D, NFIA, ULK3, COA3, TRIM25, SDC1, MBOAT1, SNX6, TMLHE, SDHC, TMED3, PLSCR2, GIPC2, ARL6IP1, PSMB9, TLR2, TAAR2, NOL7, PAPPA, PAPSS2, IFNAR2, STEAP1, FABP4, KTN1, CD14, RALY, RHOV, CAV2, AGFG2, FXYD3, FLVCR1, CRABP2, PRKAR1A, CRELD1, MOSPD1, EPHB1, NCAPG2, AMFR, SF3A3, FOLR1, EFS, CRAMP1, STK40, DSEL, MRAS, MAPKAPK3, AFDN, LMO7, KHDRBS3, NEK7, LLPH, RPL35, CTHRC1, IL18R1, PLEKHB1, MPZ, PTPN2, B2M, WNK4, SHROOM3, SDCBP, GLI3, NRP1, ELF2, ACTN4, LSM6, AGTRAP, OGFRL1, ID3, SPCS2, DBT, SLC25A25, TMSB4X, PROM2, KCTD19, DYNLT1, PKN3, SYPL1, PDE4B, KIF5C, DHTKD1, SNX12, VPS4B, CAV1, PLEKHG3, NHSL1, FFAR4, POF1B, ECT2, TUBA1A, COL8A1, ARPC5L, ESM1, C4A, CRYZ, HSPA14, PCP4, PGM1, C4B, EBP, IGSF9, PRKAR2B, LDLRAD3, SLC5A6, GSX2, GCK, CXCL16, LTB4R2, GRB14, MLLT1, WNT7B, SLC1A1, PDE4A, ESR1, ATP13A3, DOCK5, FGFR2, DHCR24, MRPS33, S100A1, DUSP10, TUBA8, ARHGAP29, CUL4A, LONP2, PADI2, SCAMP5, HPRT1, RBM18, ALDH2, EXOSC3, NCOA2, S100A14, SAMD8, GPC1, PTPN23, SLC44A2, CSN3, RNF2, LIF, FBXO22, MLPH, GFPT2, IFITM3, DNM1L, SWAP70, REV3L, UBQLN2, XPR1, MFGE8, TPH1, ADNP, ACSL5, DNAJC12, RPL12, PABPC1, ECHDC2, PACS1, SAMD5, PROC, TUBB2B, SLPI, H2BC14, PGR, TGFBR2, UPK3A, TACC3, ANXA4, FAR1, FBXW7, LTF, DGKZ, CEP55, SUMF1, FBXW11, GPNMB, PALMD, TEP1, RAB31, PLRG1, IDO1, TMED9, OVOL2, CD86, ZMYM5, CRYM, HMGN3, TRPC6, SERPINH1, SEL1L, MKI67, NKIRAS1, UBE2Q2, FCF1, TMEM60, APOF, DST, ACTA2, STAT3, LY6D, MGAM, MGST1, RACK1, FMO2, SERTAD4, MMP14, GDPD1, TOX3, CLIC4, CELF2, BRI3, PCDHA7, CLIP4, PPP1R2, ALCAM, GPX4, RPS18, CLDN10, DACH2, EBPL, PLK2, SLC6A8, STK32A, CD24, AREG, PTX3, CLDN6, FGB, RSRC2, ALDH3A2, TNS2, PRLR, TNRC6B, TBC1D8, MAGI3, RNF19B, GTF3C6, RER1, EPGN, MANSC1, BCAS1, GLG1, SPCS1, INHBA, DUSP4, SLC35F3, ADAM10, WNT5A, SELENOP, PAOX, MARCKS, CDKN2D, ARG2
